Gene lists read by software from the paper's tables and supplementary files (Rummagene). Names were converted to human gene symbols, whatever the organism studied; row order is not kept.

Genes (7): CXCL8, HMOX1, IL12A, MET, MMP2, ROS1, VEGFA
Column: sxaf042.nxml-Table_1-Molecular_target

Paper: PMC12371236
